Source: Rummagene, which extracts columns of genes from supplementary tables. Genes are given as human symbols even where the study used another organism, and not in the table's order.

Genes (2476): SRSF6, VRTN, AAGAB, ARPC2, TTL, RASGRP3, NEK9, PLCB2, NLRC3, SSH3, MYLK4, TIGD4, BAZ2A, RHOG, CLEC4C, PBX1, DEFA4, SORD, RTN2, KRT83, PIK3CG, ELF4, TDO2, PAFAH1B3, PNPLA4, STAM2, FUZ, PRR15, ENTPD5, ODR4, BRI3, POFUT1, UBE2J1, KANSL3, RALGAPA1, SLC25A16, RNF19B, SCNN1A, DUSP9, PLA2G12A, BSPRY, S1PR2, DENND1C, GNPTAB, MYO5C, ABCC4, PGPEP1, SDR16C5, CSF2RA, KCNN4, HSD17B4, BAG3, STK16, ALDH6A1, FANK1, WWP1, GRTP1, TOM1L2, SYBU, CCDC183, DIAPH2, DEK, GMFG, HPS5, MTX3, PRR15L, KLRF2, ECI2, DLX6, NUGGC, DMRTA2, TNFRSF9, TRIP11, HOOK1, NUBPL, PSAP, SPATA6, SDCBP, PLCG2, BPI, MID1, TNFRSF8, SLC6A15, MIER3, CDH19, PGGT1B, TSPAN32, APBA2, DAPP1, KYNU, P2RX7, LST1, BNIP2, FAM120A, EPN3, FRY, HAO1, TMC1, TIMD4, GNA15, HOMER2, BIN2, MATK, EML4, SIGLEC14, GZMA, ACER2, CERS5, SEL1L3, RTN4RL1, C16orf54, F7, GOLPH3L, KIF16B, ZNF280A, AHCYL1, HPX, GAMT, HPN, RRAGB, ZNF844, TLR9, FUOM, PIM1, DHRS2, SERPINB9, PRRT3, JAML, GZMH, HTR3A, GPR171, NCK1, ACADSB, SFI1, PDX1, VAV3, APOBEC3H, STK32B, EPS8L1, SLC4A8, DNAJC5B, ZNF20, LNX2, LILRB5, CLBA1, DNAI7, RNF130, PDHB, LRIG1, STRBP, KCNA2, DUSP5, BCAT2, DRAM1, NLRP7, SLC24A1, FXYD3, C3AR1, CEP170, HSD17B7, SYTL5, ZMYND10, ZNF680, IL12RB1, RGS20, ALPK2, CD53, MMP20, ELP2, IRF4, DNAH7, TMEM140, FAM47E, IDNK, TEX10, TMEM87B, ERICH2, CHST2, FOXG1, IL4I1, TTC6, LMO4, DEGS2, ZNF740, TBC1D1, RNASE3, WDR93, SPOCK2, PLEK, SLC7A2, TMEM144, ATP6V1G1, C5AR1, CD6, VNN1, SMCO4, ACTR3, CSTA, ZNF433, RNF150, SLC15A1, LRRC25, ZNF823, PEX7, RTF1, SPOP, CPLANE2, SLC26A7, PKIB, KCNAB2, IKBKB, DNMBP, OCLN, THSD4, CD247, PROM2, PNOC, LMF1, PHF20, CD5L, SLC39A12, FBP1, INTS12, PMFBP1, CLDN16, APBB1IP, MAGED2, CHST4, IRF6, IFNGR1, MACIR, MCCC2, CARD6, VIPR1, ICOS, TXNDC5, CLDN7, MKS1, CCNH, RPS6KA6, MOAP1, GOLGA2, CFAP92, BTK, PCDH1, SLURP2, SIGLEC1, STN1, NCF4, MTERF2, TRAM1L1, ZNF776, IL15RA, SAMSN1, TRIML2, APH1B, CYB5D1, PARVG, ADAMTS15, NEK11, EPSTI1, KRT79, TAP1, TMEM176B, BCAS4, ASTN2, TASL, PML, SLC25A21, SLA2, DRC3, DZANK1, BCL2L14, TMBIM4, STAP1, BTN3A1, ZNF467, DYNC1I2, CDK6, FNDC3B, DCDC1, OPN3, BECN1, FOLR3, FAM174A, IL10, CNKSR1, ALKBH1, ATP11C, LAP3, ANXA9, UBR1, STK36, GP1BA, IGF2R, OCA2, C2orf15, PNMA1, GPR150, DUSP4, CASP1, CIMAP3, NABP1, GDE1, PTPRC, CADM4, TNF, SLC5A6, CASP5, FNBP1, PARP15, ZNF24, GASK1B, PHGDH, LIMS1, KCND3, STAG3, TLX1, KLHL6, SREBF1, KLHL27, AGAP2, PREX1, SLC38A3, IDO1, FAN1, COQ7, CD200R1, GABBR2, ECEL1, RPRM, TOX3, P2RY6, BAIAP3, SP140, SH2D1A, OR52N2, MICALL1, MRPS30, GSTZ1, CSAG2, EMP2, NPM2, BBOF1, JMJD8, NFATC3, COL4A4, DNAAF4, RERG, NOL4, PAWR, IL18BP, PPARA, ZNF587, CCDC18, RSU1, ST8SIA6, PHOSPHO2, PIERCE2, RCOR2, XTBD1, PLEKHH3, RAB30, STK38, CBLC, IMPA2, REEP6, PCLO, PAG1, PAQR8, ACOT9, FAM174B, OXGR1, ELMO3, RNF103, TMEM8B, SPDEF, PTGR2, AP1G2, ROPN1, CPNE2, ZNF609, VASH2, FDCSP, RGR, FOXA1, ULBP2, TRIM41, IFI30, BAIAP2L2, RAB19, INPP4B, PYHIN1, GM2A, FLOT1, INPP5D, PEX1, BRF1, CD180, MPEG1, C11orf52, RIN3, XCL1, BRD8, HSD11B1, BCAT1, TRPV3, SKIC8, KIF5C, ABCD3, SRMS, CORO1A, GOLGA1, FNTB, ZSCAN32, PTPN7, SLC43A3, RAB27B, NOS1AP, ATP6V1B2, CORO2A, CYTH4, PTPN3, CSNK1A1, TMEM25, TMEM62, RIOK1, SLC25A4, SLC39A9, CPEB3, NRIP1, CXCL16, TMEM123, PCBP3, PANK3, OTULIN, LMBRD2, EPB41L5, SMIM1, SASH3, IL27RA, CFAP91, TIGIT, SEPSECS, COQ6, E2F4, KCTD6, CHI3L1, UTP4, SCUBE2, CCDC74A, SRD5A1, RHOQ, REPS2, PDZK1, TRIM38, HLA-DRA, WDR5B, PRKCQ, MPP7, SPR, CSF2, DNAI4, PALS2, LMTK3, LTA, TMIGD2, OVOL2, ADCY9, DYSF, ABLIM3, DDAH1, PDCD6IP, SOX12, APOBEC3A, ITGAD, DSTN, UBE3B, SALL2, KARS1, FRAT1, DCLRE1B, KDF1, SGTB, HORMAD1, TRIM3, LSM6, MYO6, CCRL2, CXXC5, ZNF747, FCN1, RMND5B, LIAT1, HK1, LCP1, SMIM14, STK17B, GMIP, IK, SEMA3B, CDK8, CHN1, MTHFD1L, PRDM13, TRIM47, AMFR, SIRPG, FUT4, UCHL1, TMEM266, ARHGEF16, SOX14, CD300A, BTLA, DHCR24, NMI, NAPA, TCN2, ROPN1B, LRRC27, DESI2, SOX13, AP1AR, ANP32E, PGLYRP4, NOSTRIN, PLEKHA2, DUSP28, SERTAD3, CD37, TLR8, TM7SF2, SEC14L2, SPATA6L, GLS2, ARFGEF3, ARHGAP25, ZC3H12C, FBXO3, TTYH2, SLC22A5, BID, ICAM1, OSBPL11, PTCHD1, ALCAM, KLHL34, SPINT2, GPR39, GFI1, CCNG2, HLA-DRB1, ESYT3, GLIPR2, SEMA7A, VNN2, NPHP1, UROC1, TSPAN15, HTR3E, COL22A1, ASB8, PRSS12, ARL1, CD83, RAB32, RUBCNL, RAC2, BMPR1B, SPATA21, ZNF785, XIRP1, IGF2BP2, TCEA3, DYRK1B, PLTP, CSAD, MKNK1, UMAD1, CLSTN2, IFI16, VXN, SH3BGRL3, CDIN1, CCDC150, MS4A6E, DRC10, SLC44A4, PIP4K2C, GIGYF2, DCAKD, NPFFR1, CYBB, ARRB2, IL10RB, AR, ENPP1, C3orf18, WNT10B, SLA, FCGR2B, IFT56, THEMIS2, CHMP2A, GJC3, CDS1, RASAL1, PIK3CD, KLHL11, CYP27C1, LACC1, RNASE6, GALNT6, BCDIN3D, MMP8, FERMT3, TXK, DAZL, RGS18, ABCC8, IER3, FMO5, WNK4, TNFRSF21, SUSD3, INTS6L, AVEN, MRC1, HCK, AKAP9, TRIM15, MIPOL1, LDHB, CALCB, FAM135A, CD274, ART3, CGRRF1, TLR6, UGCG, SIRPA, DNAJC14, ABAT, TC2N, APOBEC3C, DUSP16, FUT7, DNAAF3, HLA-DQA1, PLA2G4A, SULT1B1, CAP2, CACFD1, SAMD3, MS4A4A, CR1, CYP27A1, SYTL4, NGRN, QKI, CCDC149, CCL18, SLC25A23, HAPLN3, IFRD1, NPNT, BIK, CTSC, GABRP, RAB25, FCN3, ILDR1, SIGLEC11, SYT17, FAM241A, SLC35D4, SYTL1, DGKD, PNMA3, ACVR1B, DGKG, ITIH6, SH3KBP1, NDFIP1, RNF43, GPR183, RNF25, C4A, WWC1, KCNS3, GDI2, PSMB9, POMC, BDH1, SLCO4A1, PDE7A, ABCC11, CASS4, RBM24, C1QB, TP53BP1, STARD4, CIPC, RALGPS1, CD96, ARHGEF38, AMY1A, DCXR, CELSR2, UBIAD1, ZG16B, HCLS1, IL23A, LMAN2L, ACTRT3, ZNF552, CMYA5, FBXL17, MFHAS1, DNAJC12, GLRB, CFAP263, CASP4, CCDC159, MGAT1, GPR84, GALNT13, CHCHD5, IPCEF1, DOCK11, ATP10B, GRAMD1C, HLA-F, WIPF3, RASGEF1B, OLIG2, PCGF2, RGL4, TRPS1, STAC, SCIMP, SLC7A7, POU5F1, LHFPL2, IKZF1, DTX3, SAMD15, PRPF40B, HLA-DRB5, TBX19, FRS2, SUCNR1, CDC123, RETSAT, CFAP70, FBXO36, SLC6A14, TAF4B, COQ4, C21orf91, TSHR, PHYHD1, NLRC5, ENO1, AMY1C, TMEM71, SLC7A8, CYB5A, INSC, LAPTM5, GFRA1, PRLR, FTL, PVRIG, TSLIG3C, NOXA1, SLC35A3, GTPBP8, CCL8, KLRC1, CREG1, G6PC3, SLC26A9, CREB3L4, OCEL1, MORN1, ERG28, SLC2A10, TCEAL1, MDH1B, BORCS7, DHRS4, PRSS33, SH2B2, FLNB, MAP4K1, SLC25A35, CFAP44, TOB1, GLT1D1, AMY1B, NUDCD3, CD209, RARRES1, FOXN2, POU2F2, PREPL, TMEM50B, SLAMF1, ZNF875, ADGRE2, H1-0, PXT1, BBS5, CCDC127, VGLL1, KRT6A, RBM47, MEIS3, TESMIN, FGR, CACNG4, GSDMC, GFRA3, CAPN9, ODAM, CD28, DCPH1, ENPP5, DPEP2, EFCAB12, RNF141, QRICH1, ULBP3, SLC2A6, PDSS1, PATL2, SLC1A3, SCRG1, PLOD3, ATP6V1C2, PIERCE1, GLUD1, PRR36, ANKRD44, MISP3, XPA, NECAB3, TJP3, DCTN4, ZBTB32, NR2E1, PCP4L1, HES1, KDM3B, KIF3A, WDR35, MCOLN2, SHANK2, FAAH2, EEIG1, ABCA13, RABL3, GRIN3A, MSL3, DCP1B, RUNDC1, TLX3, TFF3, MYO9B, CTSW, CFAP90, PAFAH2, BCL2L1, MISP, GALNT7, IGFBP2, ZNF497, SLC22A4, CFAP36, TRABD2A, CCDC40, CYB5D2, NKG7, ZBTB42, TMBIM6, LYPD6B, LY96, ANKS6, FYB1, SEC22C, MB, CYTH2, ITGAX, DYNLRB2, NPRL2, EHBP1L1, PRR18, DAAM1, UBASH3A, C1QC, SMPX, ADPGK, CRACR2B, CETN2, PCBD2, DISC1, ACSL4, DBNDD2, PLCH1, ASGR1, PEX12, ZNF652, LBP, CYB561D2, TLR1, SMCO2, SLC25A53, XBP1, CD38, FAM151A, DPCD, BATF2, MSLN, MATN4, TKFC, AGR2, PXMP4, IL18R1, PATL1, ZNF267, MED13L, CBX2, SERP2, PTPN22, AKAP7, PDCD1, RGS11, TMC4, TIPE2, RASSF2, ME2, EFCAB11, KCNK15, B2M, ETV6, KLHDC9, HIRIP3, DCAF10, KRT18, CELSR1, PPARGC1B, ACOD1, SYDE2, HSD17B8, VPS39, MDP1, ARL4C, SERPINA11, PRKD3, TREML1, SELENBP1, ANKRA2, ADAM19, PLEKHA6, TM4SF19, TOGARAM1, CCNYL1, ERICH5, CCDC24, ETFBKMT, CMTM7, DAZAP2, ZNF174, STX11, C1orf162, KIR2DL4, CD68, PTPRCAP, FBXW10, PYM1, METTL15, KDM4B, PIK3R5, SIX3, APBB2, ZNF91, DNAAF8, FAM240A, SERPINA3, RNF222, NFE2L3, NUDT6, SIRPB1, SLC22A23, HTRA4, PLD1, FCRL5, FGD2, ADGRB2, MIPEP, AGO2, CDCA7, FAM78A, ZNF768, MRAS, CFAP99, SAMD12, TOX, ODC1, ZNF454, FPR3, PLS1, SFT2D2, ELF3, IRAG2, LILRA6, ANKRD30B, ORAI3, IFT54, KCNJ11, EGFL6, TSTD1, BRD3OS, SLC9D1, ADAM17, MNDA, TMSB4X, CSNK1G3, TTYH1, SFMBT1, SYT7, SPRED2, VPS52, SAXO2, PARVB, EFHD1, FBXW4, RAB17, ADPRH, ANG, CRTAM, DNAJC16, TBC1D30, CXCL5, CCNE1, MS4A6A, HCAR1, CEACAM19, PEX11G, C17orf113, LAX1, PADI2, RPH3AL, CERS6, SLAMF6, SLC16A10, EFHD2, TPBG, CCL20, GPR174, GMPR2, ADCY6, ZNF629, PBLD, IRF8, POU4F1, KIFBP, FSIP1, HCST, DOCK7, KAT6B, NASP, RETREG1, PCSK6, MAN2B1, MFSD12, IGF1R, EXD2, DCSTAMP, ATE1, ARHGAP30, AGTPBP1, CD33, TNFRSF1B, TRAK1, EN1, CTR9, LNX1, PBX4, GRAMD1B, SPINK6, RND1, PRKCB, GLIPR1, STRN3, PLCXD2, CD52, VMO1, TEX30, ACTL8, RAB7B, PMVK, PRF1, CALHM6, BTG2, APOL6, BTN3A3, FERMT1, CLEC4A, FRMD4A, CDC42BPB, AMER1, ULK4, PM20D2, AP1M2, C1QL4, ARHGAP32, SYK, PTP4A2, MPV17L, GSTCD, RBKS, SLC36A1, HLA-DOB, IMPDH2, GLYR1, ZFYVE21, NUP93, NOVA1, IFNA4, RGL2, CAMKV, CXorf49B, CXorf49, KATNIP, MEI1, NEBL, SLC22A16, SOAT1, ICA1, ZNF462, KCP, PSORS1C2, KLF11, METRN, LTB, RORC, LCMT2, PFKP, NT5DC2, VAC14, C20orf96, ASGR2, GZMB, CFAP69, FBXL7, IFT22, IFT140, B3GNT7, MARCKS, MMEL1, SLC16A1, GJB4, ETNK2, TIFAB, SKP2, KLHDC7B, ZNF92, MARVELD2, DNMT3L, CDC50B, LURAP1L, MTARC2, DNAAF11, TMSB15B, SCAMP1, CACNA2D2, CBX4, C9orf152, CTRL, ANKMY1, FAM78B, NHERF1, FUT8, RALGAPB, TAF5, PIGH, RELB, GPR132, CRIP1, LEMD1, SLC24A4, NFKBIE, ATG16L1, SCLT1, IL32, RIBC1, KLRD1, KCTD2, ZSWIM5, TLE6, NCS1, CT83, NXPH3, COTL1, EMILIN2, DCAF16, PRG2, HK3, KIF13B, LGALS9, CRB3, PAPSS1, C11orf86, AP2B1, SLC19A2, GALM, AKR1E2, EPHB1, SFXN2, CD14, SLC35F5, NRROS, PIWIL4, CHAD, MSH3, MKRN2OS, PEX11A, RASSF4, CERS4, LGALS2, TNFSF13B, SMIM22, CDYL2, COLGALT1, VPS37C, RASEF, ADA, ZNF860, BTBD9, FTHL17, CLDN23, PAX6, SERBP1, PLPP6, ACOT1, SLITRK6, LEO1, TMEM184A, PPP1R26, RAB26, VWA2, NMB, LGALS8, BNIPL, RNASE2, CEBPE, TMEM41B, MAGEB4, TMPRSS6, HLA-A, PGLYRP3, GPR27, FAM110B, TAF9B, ELOVL5, C2, NCKAP1L, TMEM171, SDC4, OPRK1, SERINC2, ADGRG2, MPO, BPIFB1, FAM120AOS, CYB5R4, IL12RB2, TMEM254, LYN, SPIC, ZCCHC4, ITGB2, KIAA0319L, ZNF263, RSPH3, HLA-B, IL22RA2, SULT2B1, FAM114A2, GREB1L, MAGEE1, KTN1, METTL25B, NEK4, SAT1, PDCD1LG2, TRPM8, AIRE, PPM1J, CAMK2N1, DOCK2, ELAPOR1, DCHS2, AUH, GNGT2, S1PR4, CCND1, ERGIC1, CCDC82, IL1R2, LMNTD2, EPHB6, PRKX, SHROOM2, IFT70A, RRN3, BCL2A1, DNAL1, CHMP4B, GAB3, MEP1A, LPO, HSPBAP1, ARFIP1, SRCIN1, ZNF280B, HPDL, TTC24, SOWAHD, KIAA0232, FBXL16, TRIM62, SLC6A2, AK7, AFF4, GPR65, PPP1R37, LILRB4, IFT46, PAK1IP1, RAD50, TADA2B, FAM171A1, ZNF782, DTWD2, PEX19, PLBD1, DNER, ARHGAP9, CD244, SLC18B1, CNTD1, CD40, TMPRSS5, TAPT1, CSTB, RAB5B, WDR25, CLGN, PRKCZ, BICDL2, ARHGAP35, MFAP1, SCCPDH, EVL, ARFIP2, YEATS2, COA3, LILRA5, QDPR, RCSD1, STC2, WASL, TCEAL4, BTG3, MAP3K21, TRPM4, PIGG, TMEM125, GEMIN8, KLRK1, HEXIM1, APEH, PILRA, EAPP, PIGV, DOK2, ZNF429, OPTN, AOAH, RAB42, IL6R, ZNF799, RGL3, HOXB2, C16orf46, CHDH, MYEF2, PGPEP1L, TYROBP, NCR1, LILRB3, ARID2, BHLHE40, VSIG4, PLCD4, PRKAB1, BTRC, GBP6, TSPAN31, DMAC2, CLCN3, TCTN2, C1orf210, CD163, ZDHHC11, LCT, WARS1, TFEC, KCNS1, TCEAL3, ZBED2, KIF21B, BMAL2, ACACA, TAP2, CSTF2T, ACE2, HEMK2, UNC13D, MORN4, PGBD5, AKR7L, GPR63, TMEM265, ZNF396, CSN3, SPOPL, LRRC1, SLC36A2, KCNG1, TTC21A, GBP5, SPIB, PLEKHF1, CGN, NEDD4L, ZNF695, SYTL2, SEMA3F, C8G, NKAIN1, SYNE4, SOWAHB, C1QL2, CD58, CAMSAP3, NDUFA2, NT5C2, CAMLG, NUS1, CDAN1, RCOR3, C1QA, LIPG, FAM161B, TNNI2, CACNA1D, WBP1, BTN1A1, DNAJC22, HVCN1, NT5DC4, CCL5, ULBP1, SLC46A1, TBX21, ASAP1, CCDC88A, SPEF2, TMEM63C, DRC12, TAGAP, PLA2G2D, SPATA17, AKIRIN2, MANBAL, LPXN, GKAP1, MED7, WNT6, MLPH, ZP4, ACOT2, STK10, HMGCL, HINT2, RABEP1, GIMAP2, MSANTD3, FLVCR2, CPM, IRX3, FZD9, HDAC11, NRTN, IL2RG, UQCRH, PIH1D2, SLC9A9, PDIA6, SECISBP2, ADGRG6, SHISA4, FOXC1, STARD10, ELF5, MYB, GBP7, GATA3, KCNE3, NCOA7, LCP2, LALBA, OVOL1, SH2D1B, SPRYD3, FCER1G, IFNG, PLAAT3, ARL14, CD7, IL2RA, GAL, GALNT10, DNAJC30, RETREG3, SH3RF1, GIMAP5, UGT2B7, UGDH, CCDC106, ACOT4, QNG1, XPNPEP1, FOXL1, CCDC148, ITK, CLCN4, BBS4, NCF1, TNK1, ARSG, CCL13, FGFBP1, CARD9, SLC28A1, GPRC5C, USP30, RNASEH1, TNFAIP2, PHF7, S100A9, LRATD2, LCTL, RAPGEF1, LGI2, TMEM176A, TBC1D19, NCR3, PROX2, ZC3H12D, TUFT1, LANCL1, LIPA, SYNC, RASGEF1C, KLK6, SPATA12, TMEM45B, TNFRSF13C, MACO1, MREG, PTCRA, BCAM, C6orf132, ST8SIA4, SEC14L4, PLEKHF2, MELTF, TRIM45, CRABP1, UBXN10, PUM3, ADORA2B, AKR7A3, CRLF3, HECA, CISH, AIM2, KLRF1, TFAP2A, IL18, AGR3, MT1H, CCR5, SIRPD, YBX1, GATAD1, KLHDC3, DENND3, MRFAP1L1, MUC16, SLAMF7, LONRF2, DNAJC17, MAPT, ZNF19, TAB3, TRAT1, GLS, CLEC12A, NSMCE1, ARHGAP15, MSN, XCL2, LMLN, ABRACL, CROT, WAS, EFHC1, TRIM22, ZNF410, STAT4, KATNA1, CD86, CD300LB, NCAPD2, ZNF619, HOXA1, ZNF839, SIN3A, CD4, PHLDB3, IQCC, TMC5, PRR27, TBC1D10C, GJB3, PABPC4, TMCC2, IGBP1, GPNMB, POLI, CR1L, RARA, GABRA5, IVNS1ABP, ZKSCAN1, FABP5, KIR3DL2, CYRIA, EXOC6, ICAM4, FKBP4, TANC2, TLR2, PCP2, RNF208, BTF3, SLAMF8, ADCY1, RAP1GAP, SLC36A4, ZNF831, PLXNB1, ZKSCAN2, FBXO15, WDR31, DACH1, FBXO16, PLEKHA7, OTUD7B, P2RY1, SIGLEC9, ROS1, DENND6B, SLFN12L, TNFAIP3, BCAS1, PIGM, MYO5B, CNNM3, CCDC71L, ADRA2B, KRT19, CCDC74B, RNF182, TSPAN33, OSBPL3, HAPSTR1, MRPS14, CAPN8, MAPK9, SIDT1, TMT1B, LAMP3, IPPK, CBR4, CYB5R1, MTA3, S100A8, TMED8, IFT74, STAR, MYCBP, C1orf226, ABI3, XKR3, RAB6C, CLC, ANKLE1, CTSF, KCNJ10, TP53INP1, ANKRD33B, CHRNB4, LIMD2, ANO1, REEP5, SRGN, WDFY4, IKZF3, CD1B, TAFA3, CIRBP, SIGLEC10, NME3, SH3BP4, GPSM3, ELOVL2, TOX4, YIPF1, TUBB, SELL, CRACDL, SEC16A, BCL11A, TSLIG3A, CSTPP1, ATP7B, MAGEB1, PIGO, FSCN1, ZNF703, NHSL1, PNMA6F, ZNF214, EFCC1, AK8, C1orf21, TNNT2, ETV7, EBF4, ANKRD30A, DNAJA4, ITGB7, CXCR6, B3GNT5, CETP, CCR1, COG2, TMEM205, CD300E, PARD6B, NPC1, HACD3, IGSF6, MTMR8, CEACAM4, FMNL2, TPD52, ANKS1B, TACC2, RSPH1, ZFP62, TBX3, KRT84, WDR73, CNFN, STAC3, ADGRL1, RNF14, LRBA, FBN3, DAPK1, MYO1G, CPA4, CASZ1, HECTD4, MINDY1, LPIN1, FSCN2, IKBKE, TMEM150B, TTC8, PLEKHO2, RAP2A, TNFSF14, CLMN, NRBF2, ARL3, CSF2RB, CCDC157, SLC39A6, ACBD4, TRPV4, PAF1, TRAF3IP3, ODAD4, GRIK3, PPP1R18, CD226, DYNC2LI1, MYO1F, CBFB, TLR4, LILRB2, PTPRA, TTC9, TNFRSF11A, PSAT1, SCML4, CCDC191, CD3E, LRRC8C, AFTPH, CDX2, ITPRID1, KCNK5, MTMR2, JAK3, MAML3, DYNC2I1, CLEC4E, NPTN, DNAH5, ANKHD1-EIF4EBP3, GDF5, SIGLEC7, SMIM15, INSL3, CPLX1, DNAL4, CD46, C11orf91, SLC60A1, FAM110C, HEXIM2, SH2D2A, OLAH, INPP5J, EOLA1, CYBA, TREML2, HEMK1, NUTM1, ZNF620, ERBB3, PTPRT, CLMB, C11orf21, GOLT1A, SPG11, SPTLC2, ZNF883, MTCL2, ATP1B3, CXCL1, HRH2, CD74, HDGFL3, FYN, TMEM128, CNNM4, DMKN, LRG1, CD2, TMC8, CCL4, UEVLD, RAB11FIP3, CTNNA1, PLAC8, CIITA, ERP44, TUSC2, A2ML1, TIGD6, ESX1, SLC25A38, COPZ1, IL7, GJB5, TRIM23, EVI2B, POLR3G, SHD, FPR2, GRHL2, CD8B, MGAM2, CD84, TMEM141, EPHA10, ELMOD2, ZNF311, SNX20, ARSB, SPHKAP, ITGAM, AIF1, HMSD, H2BC21, DSC2, CAPN13, PIGQ, PIP4K2A, CENPW, ZNF446, RHCG, LY6D, SLC12A3, OR5AU1, CLEC6A, KIAA0825, P2RY8, TTC39A, CLCN5, LY9, CDK20, ZNF30, GPR55, FABP7, PLIN2, SMIM43, CTSB, GREB1, BTN3A2, USB1, AMD1, MRPS27, FAM20A, E2F3, SLC2A9, L3MBTL4, FAM187A, ESRP2, DIPK2A, PNRC1, CSNK2A2, IL6ST, SH2B3, ITGAL, LAT, CAGE1, PPP1R14C, TCL1A, LRP8, GBP4, CLEC7A, UBTF, KCNE4, SAMHD1, ERBB2, PRSS8, FYCO1, FAH, UBD, MEGF9, EVI2A, LIN28B, RAB3D, RRAGD, CASD1, CCDC87, ENOX2, SNX25, EFCAB6, PRRG2, XPC, CCDC170, GLI3, ADSS1, RENBP, FAAH, CFAP53, FOLH1, SLCO1A2, SPRR2A, LAG3, MNMIP1, ST6GALNAC2, PHF24, RAB33A, SVIP, ZFP42, CCNJ, PTPN2, ABTB2, TEX9, TMEM67, IDO2, TMSB10, B4GAT1, UBASH3B, SIAH2, WDR19, SLC38A1, NR1I2, CCR7, LRRFIP1, HHAT, SRSF12, SERPINA5, FAM234B, TTC36, NHSL3, CD160, IGFLR1, RAET1L, EPHX3, NFAM1, ROGDI, CD3D, PLA2G7, IFT81, ADCY7, CYP4F11, ZNF425, SLC16A6, TNIP3, CD72, TTC7A, LANCL3, PLOD1, DNAJB2, STX18, SIRT3, GPR156, RRAGC, LZTFL1, ZMYND8, KCNQ4, MCEMP1, PGR, NPB, CERS2, IL10RA, DLG3, GNLY, GSS, ATOSA, ATP11A, IQCH, ASB13, CTSZ, SPN, OSCP1, TFF1, BMERB1, KRT16, CTLA4, MSX2, AMTN, RALGPS2, C4B, STMND1, RUNX3, NFKB2, EEF1A2, LILRB1, CDKAL1, LCK, IL15, IFT88, WFS1, SYNJ2BP, RNASE4, ERMP1, TRUB2, TEX264, CLDN12, SNTB1, JMJD7, HIP1, REM1, ITGAE, GSTM3, LIPH, EML2, GPR25, CCDC30, CMBL, MZF1, SLCO5A1, CA12, DMRT1, PTAFR, MAL, UTP14C, CPVL, ESR1, BIRC3, GALNS, H2AC6, TRDMT1, POMT2, TSPYL1, TPRG1, C10orf90, C1orf54, MUC1, VCAM1, AKR1B1, XRRA1, ANKRD45, CTSS, LRRC34, TOM1L1, NEK5, JUP, CD300LF, MSI2, AMN, TRPV2, NBR1, SNRNP35, PKP4, CSAG3, SBSN, ZAP70, ZNF563, WDR54, KCNE5, FCAR, MAGI3, SRARP, MYG1, KIF12, GRPR, IQCK, IRS1, SIT1, SPEF1, RNF145, GNB4, DOK3, POLR3E, CMKLR1, TMEM74, PYGO2, MYH14, EPM2AIP1, MEFV, TTC12, PATZ1, SOX8, LBR, GUCA1A, HIF1A, JOSD1, VEZF1, KBTBD12, RELT, MAL2, SPACDR, SPI1, C19orf38, KCTD3, NPDC1, PLAT, C2orf81, CARD16, CTSL, POMGNT1, ZNF737, PCSK4, EPN2, ADGRE5, KIAA0040, PIK3AP1, MATCAP2, MATN3, TCTN1, LYZ, MAP7, VSTM5, DCAF11, DLG5, GSTO2, KIF9, N4BP3, THEMIS, TSPAN1, COASY, PNMA6E, CNST, RPIA, MAPRE2, ANKRD42, DDR1, KBTBD8, DNALI1, CXCR3, DALRD3, COL4A3, DCAF8, ARRDC5, ZNF625, MLKL, SMC1B, TTLL4, FLYWCH2, PRSS3, CD101, NPL, NME5, PIK3R6, PI3, VPS37D, ZNF587B, ZNF438, CD48, TRIM43, FASLG, ERBB4, FBXW10B, RASD2, HNRNPH2, WIPF1, ZXDA, TLE3, UPP1, MFSD1, FCRL3, UGT8, COL11A2, LAIR1, C17orf58, TIGAR, IFT43, PCDH8, HLA-DMA, TMEM116, GBP1, CLNK, PLPPR2, ATRIP, SHROOM3, RBM38, TSPAN13, SREK1, C5AR2, NLRC4, FXYD2, IRX5, GPR18, UNC93A, DNAH17, FKBP1C, ATP2C2, RAP2B, IVD, SLC9A6, IL18RAP, P4HTM, PDXK, CHODL, TRAF1, ARSF, PTPA, CFLAR, HLA-DMB, EPHB2, LYPD6, LMX1B, C1orf56, SNX3, LGMN, IL7R, ASAH2B, MARCHF1, FMNL1, MEAF6, MMP12, H1-1, EOMES, TOR4A, IL21R, MARCO, FITM2, LRRC51, ATG2B, PLEKHO1, ZNF239, COG7, YTHDC2, IGSF23, LRRC46, SH3BP1, KRT8, GPRC5A, ARNT2, ZMYND15, PPP1R13B, F5, TPRN, MMP7, PDE6G, KLHDC2, SOX30, COL6A5, RAB11FIP4, TMPRSS12, WNT10A, CCKBR, ACSL6, PROKR2, NDUFS4, ATP5MC2, PATJ, KIF3B, POPDC3, C11orf16, STRA8, VAV1, MX2, SUMF1, AQP9, SLX4IP, CHD6, RHOB, CD3G, NBEA, BCL2, SPATA20, FAF2, NMT2, ACOX2, USP40, LRRC56, TBC1D9, IL20RB, FNIP1, IFNAR2, PPIP5K1, ARL9, SSTR3, SERPINB4, SIRPB2, COMMD10, CEP85L, DHX29, SH3GL3, HLA-E, ARSD, CD8A, CORO1C, MAST4, BBS1, MRTFB, RETREG2, ATP8B1, TMEM158, CD5, NR1H3, ADAMDEC1, HID1, UBR7, CD300C, CPEB2, SLC2A5, MILR1, NUDT12, GABRE, LCA5L, CPA2, SIPA1L3, CTC1, CFAP43, SMARCC2, FAS, TNRC6C, ST8SIA1, WDR91, GPR160, AIPL1, CCDC125, NUMA1, SIGLEC12, GPD1L, SPINT1, FBXO38, ACAP1, CEBPB, ADIRF, PGRMC2, RDH10, AZGP1, SLCO2B1, NEIL1, WDFY3, SLC35C1, GOLGB1, SYT9, FBXL2, GIMAP4, PRXL2B, NPC2, CCL7, CLEC4D, PIGX, SMIM7, GBP2, ZXDB, MIGA1, PDIK1L, CXCL9, MPP1, GALNT12, NEK10, SETD3, KBTBD4, APOBEC3G, ARHGAP22, SUV39H2, CGAS, CFAP184, CSRNP2, C5orf63, IGF2BP3, NCF2, KCNA3, FTMT, PTK6, ST18, PSTPIP1, OSTF1, CST7, KIAA1549L, ETV3L, AFF3, NECTIN2, SOCS1, SOX11, REEP1, CFAP298, GCSAM, PLEKHG1, ABCA3, C9orf40, ZNF721, NKX1-2, NCCRP1, NAT1, IL21, HMOX1, HAVCR2, C3orf52, CRNKL1, ADA2, FOXP1
Column: 13073_2025_1576_MOESM2_ESM.xlsx-coreDEGs-NFE4

Genes (99): SMURF2, RIMBP2, XKR9, CNTN1, HSPG2, ERP29, WT1, ZSCAN10, INAFM1, MEI1, IQCN, F8, TAFA2, MEI4, SYF2, ZNF292, GIMAP6, RASGRF1, TIMELESS, ACVR1B, ADGRB1, UTP6, STAT3, MICAL3, RET, CCNT1, P2RX4, CD55, CALR, EPHA6, MKNK2, LRP1B, LRFN1, RB1, ITIH1, OXER1, HERC2, KLF4, ASS1, PCDHA4, DNMT3A, SLC14A2, TTC21A, ADGRE1, ABCA3, SETD5, ANKRD17, TERT, NEFM, DAXX, NLGN3, TCN1, TP53, PIK3R2, CTNNA1, SORCS1, HIVEP3, DOK3, SLC12A4, FANCG, POLR2F, GATA3, ASTN1, MTRR, DOCK4, ZNF829, NFX1, ARID1A, SPOCD1, CD47, PFKP, ABL1, KCNQ3, STK39, BAHCC1, NF1, TCOF1, GUCY2D, RERG, DNAH10, MAP3K5, SPX, TG, ECE2, PXMP2, RBCK1, SIM1, NDUFC2-KCTD14, NOD2, HACL2, NLRP13, ABT1, CLUH, NUP155, MTHFD1, HERC6, RFX7, DDX5, BRCA2
Column: 13073_2025_1576_MOESM3_ESM.xlsx-PindelCoding-VD_GENE

Genes (14): CTNNA1, KLF4, RB1, FANCG, LRP1B, BRCA2, TP53, DNMT3A, TERT, GATA3, DAXX, NF1, ARID1A, WT1
Column: 13073_2025_1576_MOESM3_ESM.xlsx-PindelDrivers-VD_GENE

Paper: PMC12667147 (part 1 of 6)
